Gene lists read by software from the paper's tables and supplementary files (Rummagene). Names were converted to human gene symbols, whatever the organism studied; row order is not kept.

Genes (7): TDRD1, TDRD12, TDRD3, TDRD5, TDRD6, TDRD7, TDRD9
Column: ijms-18-01127.nxml--Mouse_Orth
Caption: functions of zebrafish Tdrd1, Tdrd6, Tdrd7, and Tdrd9 were mostly related to germline development (**Table 2**)  Identification and classification of Tdrd family members in zebrafishTDRD1TDRD2/TDRKHTDRD3TDRD4/RNF17TDRD5TDRD6TDRD7TDRD8/STK31TDRD9TDRD10/SMNDC1TDRD11/SND1TDRD12

Paper: PMC5485951
